Paper: PMC3646821
Source: Rummagene, which extracts columns of genes from supplementary tables. Genes are given as human symbols even where the study used another organism, and not in the table's order.

Column: pone.0063536.s006.xlsx-LGMD1F_HET_in_all-symbol; pone.0063536.s006.xlsx-LGMD1F_HET_in_all-gene
Caption: Shared SNVs in the four samples sequenced by NGS.(XLSX)  Click here for additional data file
Genes (116): ACCS ADAMTS2 ADGRV1 ALPK1 ANPEP ARHGAP31 ARHGEF11 ARSB ASAP1 ASTL ATP13A5 ATP2C2 BCLAF1 BDP1 CACNA1B CALB2 CAPN8 CARD8 CCDC125 CD27 CEMIP2 CENPF CEP295 CEP68 CEP89 CLCA2 CMYA5 CNTN5 COBL COCH COL10A1 CRIP3 CST5 DAPL1 DDHD2 DNAH5 DOCK8 DRC3 DST EFHB FLNC FNDC3B FNDC7 FREM2 FYCO1 GABRA4 GARIN1B GIN1 GORAB GPAM GPR158 HERPUD2 HRG IGSF10 IGSF11 IL10RB IL17RE L3HYPDH LCT LHX4 LILRA4 MAP2K3 MMP9 MTHFR MUC16 MUC6 MYO3A MYOM3 NEBL NEU2 NXPE4 OR13G1 OR1N2 OR2G2 OR4C3 OR4K1 OR51B2 OR8U1 PATJ PDE4DIP PERP PLA2G3 PLEKHA4 PML PPP1R15A PRIM2 PRR4 PSD4 PTGFRN PYDC2 RETNLB RICTOR RTKN2 SEC22B SERPINE1 SLC14A2 SLC25A26 SLC26A8 SLC4A2 SPATA31E1 SPRR3 STK36 STXBP5L SYNE1 SYNE2 TAS2R13 TBC1D13 TEP1 THEMIS2 THOC5 TNPO3 USP6 VPS11 ZC3HC1 ZNF875 ZZEF1
